Source: Rummagene, which extracts columns of genes from supplementary tables. Genes are given as human symbols even where the study used another organism, and not in the table's order.

Genes (20): DYNC1H1 MT1E PLEC SMC4 IFI6 INCENP KMT2D UBR4 PRRC2B MICAL3 IGFBP3 MKI67 AQP3 HSPA8 AKR1C2 AKR1C1 CYP24A1 MT-ND4 SAT1 S100A9
Column: fendo-13-785605.nxml--Gene_name
Caption: 2. The top ten up-regulated DE genes and down-regulated DE genes were shown in **Table 3**  Top ten up-regulated and ten down-regulated differentially expressed genesSAT1IGFBP3AQP3IFI6S100A9AKR1C1CYP24A1MT1EMT-ND4AKR1C2DYNC1H1KMT2DHSPA8MKI67MICAL3INCENPPLECUBR4SMC4PRRC2B

Genes (18): IGFBP3 SAT1 KMT2D MT1E S100A9 AQP3 HSPA8 PLEC DYNC1H1 CYP24A1 SMC4 IFI6 INCENP UBR4 MKI67 MICAL3 AKR1C2 AKR1C1
Column: fendo-13-785605.nxml--Ensembl_gene_ID

Paper: PMC8970056
